Gene lists read by software from the paper's tables and supplementary files (Rummagene). Names were converted to human gene symbols, whatever the organism studied; row order is not kept.

Genes (15): TSPAN33 CCL13 SMPDL3B NUDT5 HLA-E GBP1 IL12RB2 USP6NL LMO4 LRRC8D LAMP3 RIOK1 GZMB DAPP1 MCOLN2
Column: jitc-12-8-s002.docx-0-Boruta

Genes (21): CA12 KCNE4 KIF3A DHRS2 TOGARAM1 PAAF1 INSYN1 NQO1 C3orf18 FANK1 CEP126 UGDH GPRC5C DUSP1 RGS22 CLEC11A CCDC74B ZSWIM5 RADIL VEZF1 CHST8
Column: jitc-12-8-s002.docx-0-Boruta_1

Genes (9): SMPDL3B TBX21 CD53 TXNDC5 PDCD1 CD1A CYBA LMO4 PHGDH
Column: jitc-12-8-s002.docx-0-XGBoost

Genes (18): CCDC74B THAP10 GPRC5C DUSP1 FANK1 RADIL TRIM58 SDR16C5 CA12 LRRC49 CLEC11A CFAP53 MISP INSYN1 PAAF1 CHST8 C3orf18 TMEM121
Column: jitc-12-8-s002.docx-0-XGBoost_1

Genes (12): PTPN7 ARHGAP25 SMPDL3B LZTS3 STAT1 TIGD2 CYBA CHRM1 CCL13 CCL17 MCOLN2 IL21R
Column: jitc-12-8-s002.docx-0-LASSO

Genes (12): DUSP1 THAP10 PAAF1 CLIC6 TNNT1 GPRC5C GALNT15 CHST8 ARFGEF3 TRIM58 FANK1 RADIL
Column: jitc-12-8-s002.docx-0-LASSO_1

Genes (34): LZTS3 HAPLN3 CHST11 NUDT5 MARCO A2ML1 CCL13 KRT86 ARHGAP25 PPP1R14C ANP32E ATP6V0A2 STAC IL21R CYRIA NCF4 SRSF12 CYBA PLCG2 PDK1 PTPN7 RIOK1 KRT5 CCDC71L NFIB WNT6 CD1A TIGD2 LMO4 CXCL9 SMPDL3B STAT1 TMSB10 CCL17
Column: jitc-12-8-s002.docx-0-SVM-RFE

Genes (38): CHST8 UGDH SLC39A6 EEF1A2 PIERCE1 SULT1A2 TNNT1 NME3 INSYN2A TSPAN1 CLIC6 GATA3 SCNN1A TRIM23 TBC1D9 PAAF1 BAIAP3 LRRC49 ARFGEF3 FANK1 LRRC56 SDR16C5 GPRC5C DACH1 RASEF GPRC5A IGDCC3 TRIM58 FOXA1 TPRG1 ODAD4 DUSP1 GALNT15 TRIM63 AR NQO1 RADIL DNALI1
Column: jitc-12-8-s002.docx-0-SVM-RFE_1

Genes (38): LMO4 CLEC11A USP6NL TSPAN33 CHST8 HLA-E CEP126 GBP1 NUDT5 RIOK1 KIF3A INSYN1 CA12 TOGARAM1 LAMP3 IL12RB2 GZMB MCOLN2 GPRC5C ZSWIM5 FANK1 DAPP1 KCNE4 DHRS2 RGS22 DUSP1 C3orf18 UGDH RADIL PAAF1 VEZF1 CCL13 ACTB LRRC8D SMPDL3B NQO1 GAPDH CCDC74B
Column: jitc-12-8-s002.docx-6-Gene

Paper: PMC11337705
